Source: Rummagene, which extracts columns of genes from supplementary tables. Genes are given as human symbols even where the study used another organism, and not in the table's order.

Genes (11): C2, MT-ATP6, MT-ND1, MT-ND2, MT-ND3, MT-ND4, MT-ND4L, MT-ND5, MT-ND6, NR4A2, TF
Column: fendo-15-1449374.nxml-Table_4-Gene

Paper: PMC11502345
